Paper: PMC12467384
Gene lists read by software from the paper's tables and supplementary files (Rummagene). Names were converted to human gene symbols, whatever the organism studied; row order is not kept.

Column: biomimetics-10-00616.nxml-Table_2-No; biomimetics-10-00616.nxml-Table_11-Function
Genes (10): F11, F10, F3, F8, F7, F9, F5, ATP5PF, F2, F12
